Paper: PMC6983960
Gene lists read by software from the paper's tables and supplementary files (Rummagene). Names were converted to human gene symbols, whatever the organism studied; row order is not kept.

Column: CG-20-293.nxml--Unnamed_1
Caption: **4**  List of the 30 most differentially expressed genes between epididymal samples of cattleyak (C) and yak (Y)LY6G5CLCN9B124DEFB127SPINT4DEFB126CES5ALOC103003268TctpCST11LOC102282407TEDDM1M91_02466DEFB129CD52CRYBA4ATF4LY6G5BDEFB128TKTL1PHALS_10256LOC111701397LOC107133408LOC111095245TIMPGDF3CLEC4DC2H2orf80
Genes (12): CES5A, TMEM212, PRODH2, COL11A2, MYT1L, CST11, DEFB124, APOL3, SYT4, CD52, LCN9, UBE2U

Column: CG-20-293.nxml--Unnamed_0
Genes (18): DEFB129, CLEC4D, TKTL1, TEDDM1, TIMP1, ATF4, CD52, DEFB127, CES5A, DEFB128, LY6G5B, CST11, SPINT4, GDF3, DEFB126, LCN9, LY6G5C, CRYBA4
